Paper: PMC4860638
Source: Rummagene, which extracts columns of genes from supplementary tables. Genes are given as human symbols even where the study used another organism, and not in the table's order.

Column: srep25582-s4.xls-FDC2-genes_census
Caption: Supplementary Dataset 2
Genes (38): BCL7A, CCNE1, POT1, HRAS, CYLD, CCNB1IP1, IL2, WRN, MYCL, FANCF, NF1, MYH9, KMT2C, NCOA2, FLCN, IL7R, FGFR3, ALK, EP300, GNAS, MDM2, EZH2, CLTC, KAT6A, WWTR1, KLF6, NT5C2, NTRK3, IL6ST, COL1A1, RB1, MAF, BRCA2, FHIT, HOOK3, LCP1, ERCC2, LCK

Column: srep25582-s4.xls-FDC3-genes_census
Caption: Supplementary Dataset 2
Genes (80): CYLD, EZH2, FLCN, CCNE1, LCK, COL1A1, MAF, MDM2, FANCF, GNAS, OMD, TCF12, CCNB1IP1, EP300, HNRNPA2B1, BCL11B, ATIC, OLIG2, MAP2K1, MAP2K4, FGFR2, COX6C, HOOK3, KIF5B, MLLT10, MNX1, IL6ST, CDKN2A, VTI1A, NR4A3, WWTR1, KMT2C, SDHAF2, FLI1, BCAR3, BCL7A, CLTC, NT5C2, NIN, CAMTA1, IL7R, TMPRSS2, RHOH, SMO, CLP1, NF1, LCP1, DDB2, BRCA2, PRDM1, FEV, FGFR3, SRGAP3, PICALM, NOTCH1, MLLT3, CASP8, ACSL6, MYCL, FHIT, MYH9, ALK, IL2, SOX2, LIFR, HEY1, RB1, HSP90AA1, NTRK3, BRIP1, MLH1, WRN, KLF6, HRAS, ZBTB16, POT1, ERCC2, NCOA2, CBLB, KAT6A

Column: srep25582-s4.xls-FDC4-genes_census
Caption: Supplementary Dataset 2
Genes (122): BCL11B, CACNA1D, TFG, THRAP3, MNX1, MYH9, NCOA4, EZR, ABL2, XPC, SLC34A2, PRF1, CASP8, TRRAP, EZH2, MLH1, NTRK3, CAMTA1, EML4, TCEA1, RARA, PICALM, CREBBP, ATIC, FANCD2, NF1, IL6ST, SMO, HEY1, U2AF1, CLTC, NR4A3, RHOH, KIF5B, SYK, HNF1A, BCL10, BCL7A, HSP90AA1, FANCG, SDHAF2, KMT2C, FUS, MSI2, CBLB, IL2, MAP2K1, RET, TET1, CDKN2A, TCF12, NCOA2, MAF, KAT6A, EP300, NIN, MAP2K4, ALK, BRCA2, LCK, MDM2, NBN, COL1A1, NKX2-1, SF3B1, RBM15, NCKIPSD, MYCL, MLLT3, ZBTB16, GNAS, FEV, PSIP1, WRN, ECT2L, FGFR2, BRIP1, AFF4, MPL, SFPQ, CYLD, WT1, PRDM1, KAT6B, KLF6, NT5C2, TFRC, IL7R, CCNE1, COX6C, CCNB1IP1, AFF1, ACKR3, HRAS, ERCC2, SOX2, LCP1, SMARCB1, FGFR3, SRGAP3, MYB, DDB2, FLI1, VTI1A, ARHGEF12, CBFA2T3, CLP1, SMAD4, POT1, PAX8, NOTCH1, UBR5, FHIT, FANCF, HOOK3, SBDS, FLCN, RB1, MAML2, WWTR1, XPA, ACSL6

Column: srep25582-s4.xls-FDC5-genes_census
Caption: Supplementary Dataset 2
Genes (130): CREBBP, WRN, FEV, MAML2, SFPQ, FGFR3, TFRC, CDKN2C, SMO, AFF1, KLF6, TFG, XPA, IL6ST, RARA, NR4A3, KMT2C, TET1, FHIT, NCOA4, MYB, NFKB2, PRF1, EZH2, RET, HRAS, NT5C2, FUS, EZR, MNX1, CBLB, CBFA2T3, FGFR2, MDM2, AFF4, BCL10, CASP8, LCK, SBDS, PRDM1, HOOK3, KAT6B, RB1, FLCN, BCL11B, HNF1A, EP300, GNAS, CCNE1, ACSL6, LIFR, U2AF1, MYCL, IL2, WWTR1, MAP2K4, LCP1, MALT1, ARHGEF12, MSI2, MLLT3, ERCC5, HSP90AA1, HERPUD1, BTG1, KIF5B, NCOA2, SDHAF2, CACNA1D, TCEA1, COL1A1, NBN, CCNB1IP1, NKX2-1, NCKIPSD, BRCA2, FANCF, HMGA2, SRGAP3, PICALM, BCL7A, RBM15, HEY1, SYK, UBR5, HNRNPA2B1, MYH9, MAP2K1, BRIP1, TRRAP, NF1, FANCG, KNL1, KAT6A, SMARCB1, WT1, NOTCH1, PSIP1, ZBTB16, COX6C, EML4, CAMTA1, CLTC, FLI1, CYLD, SMAD4, SLC34A2, TCF12, ABL2, NUTM1, NIN, IL7R, NTRK3, ALK, ACKR3, VTI1A, ECT2L, MAF, FANCD2, ATIC, ERCC2, PAX8, CLP1, POT1, MPL, CDKN2A, DDB2, RHOH, SF3B1, ZMYM2

Column: srep25582-s2.xls-Supplementary_Table_7-FDC1_gname; srep25582-s2.xls-Supplementary_Table_7-FDC2_gname; srep25582-s2.xls-Supplementary_Table_7-FDC3_gname
Caption: Supplementary Tables
Genes (10): PRKN, QKI, CDK4, EGFR, CDKN2B, MDM4, CDKN2A, MDM2, PDGFRA, PTEN

Column: srep25582-s2.xls-Supplementary_Table_7-FDC4_gname
Caption: Supplementary Tables
Genes (12): PDGFRA, CDK6, PTEN, QKI, EGFR, CDKN2A, CCND2, MDM4, PRKN, CDK4, MDM2, CDKN2B

Column: srep25582-s2.xls-Supplementary_Table_7-FDC5_gname
Caption: Supplementary Tables
Genes (13): CDKN2A, CDKN2B, MDM2, PRKN, PTEN, FGFR3, EGFR, CDK4, CCND2, MDM4, QKI, CDK6, PDGFRA

Column: srep25582-s2.xls-Supplementary_Table_7-BIC-Seq_gname
Caption: Supplementary Tables
Genes (18): CCND1, QKI, CDK4, CDKN2B, CDKN2A, PTEN, CDK6, PRKN, RB1, MYC, MDM2, GRB2, FGFR2, FGFR3, EGFR, CCND2, MDM4, PDGFRA

Column: srep25582-s2.xls-Supplementary_Table_9-GISTIC2_gname
Caption: Supplementary Tables
Genes (9): CDK4, MDM2, PDGFRA, QKI, CDKN2A, MDM4, CCND2, PTEN, CDK6

Column: srep25582-s2.xls-Supplementary_Table_9-FDC1_gname; srep25582-s2.xls-Supplementary_Table_9-FDC2_gname; srep25582-s2.xls-Supplementary_Table_9-FDC3_gname
Caption: Supplementary Tables
Genes (9): PTEN, MDM4, CDKN2A, QKI, CDKN2B, MDM2, CDK4, PDGFRA, EGFR

Column: srep25582-s2.xls-Supplementary_Table_9-FDC4_gname
Caption: Supplementary Tables
Genes (11): CDKN2A, CDK4, CDKN2B, PDGFRA, EGFR, CDK6, PTEN, CCND2, MDM4, QKI, MDM2

Column: srep25582-s2.xls-Supplementary_Table_9-FDC5_gname
Caption: Supplementary Tables
Genes (12): CCND2, FGFR3, QKI, CDK4, MDM2, CDKN2A, PDGFRA, PTEN, CDK6, EGFR, MDM4, CDKN2B

Column: srep25582-s2.xls-Supplementary_Table_9-BIC-Seq_gname; srep25582-s2.xls-Supplementary_Table_9-SNP6_gname
Caption: Supplementary Tables
Genes (14): EGFR, GRB2, PDGFRA, PTEN, CDK6, CCND2, CDKN2A, MDM4, MDM2, CDKN2B, CDK4, FGFR3, FGFR2, QKI

Column: srep25582-s2.xls-Supplementary_Table_12-GISTIC2_gname
Caption: Supplementary Tables
Genes (5): MYCL, PTEN, CCNE1, MYC, RB1

Column: srep25582-s2.xls-Supplementary_Table_12-FDC1_gname
Caption: Supplementary Tables
Genes (10): PTEN, TACC3, MYCL, MYC, ANKRD17, KRAS, CCNE1, METTL17, ALG8, MECOM

Column: srep25582-s2.xls-Supplementary_Table_12-FDC2_gname; srep25582-s2.xls-Supplementary_Table_12-FDC3_gname
Caption: Supplementary Tables
Genes (12): KRAS, METTL17, MYC, ANKRD17, NF1, TACC3, ALG8, RB1, PTEN, MECOM, CCNE1, MYCL

Column: srep25582-s2.xls-Supplementary_Table_12-FDC4_gname; srep25582-s2.xls-Supplementary_Table_12-FDC5_gname
Caption: Supplementary Tables
Genes (15): METTL17, ALG8, RB1, MYCL, PTEN, MECOM, CCNE1, KRAS, MCL1, ANKRD17, MYC, TACC3, SOX17, TERT, NF1

Column: srep25582-s2.xls-Supplementary_Table_12-BIC-Seq_gname; srep25582-s2.xls-Supplementary_Table_12-SNP6_gname
Caption: Supplementary Tables
Genes (16): ID4, MYCL, RB1, MYC, PTEN, TACC3, METTL17, TERT, ALG8, NF1, MECOM, ANKRD17, KRAS, SOX17, CCNE1, MCL1

Column: srep25582-s2.xls-Supplementary_Table_15-BIC-Seq_gname; srep25582-s2.xls-Supplementary_Table_15-SNP6_gname
Caption: Supplementary Tables
Genes (6): PDE4D, MDM2, CCNE1, PTPRD, TERT, CDKN2A

Column: srep25582.nxml--Genes
Caption: platforms, we chose six silver standard genes (TERT, PDE4D, PTPRD, CDKN2A, MDM2 and CCNE1). **Table 6**  Comparison between GISTIC and WIFA-Seq for LUADcluster.endTERTPTPRDCDKN2AMDM2CCNE1
Genes (5): CDKN2A, PTPRD, CCNE1, MDM2, TERT

Column: srep25582-s5.xls-FDC1-genes_census
Caption: Supplementary Dataset 3
Genes (6): SPECC1, AFF4, FUS, CDKN2A, CCNE1, RET

Column: srep25582-s5.xls-FDC2-genes_census
Caption: Supplementary Dataset 3
Genes (8): FUS, PML, SPECC1, A1BG, RET, CCNE1, CDKN2A, AFF4

Column: srep25582-s5.xls-FDC3-genes_census
Caption: Supplementary Dataset 3
Genes (9): A1BG, PML, CCNE1, AFF4, SPECC1, RET, FLCN, CDKN2A, FUS

Column: srep25582-s5.xls-FDC4-genes_census
Caption: Supplementary Dataset 3
Genes (15): A1BG, FLCN, NF1, RET, PML, AKT2, CCNE1, CDKN2A, SPECC1, FSTL3, CDKN2C, FUS, ZMYM2, ARID1A, AFF4

Column: srep25582-s5.xls-FDC5-genes_census
Caption: Supplementary Dataset 3
Genes (14): AKT2, SPECC1, ARID1A, PML, CCNE1, FUS, AFF4, CDKN2C, RET, CDKN2A, NF1, ZMYM2, A1BG, FLCN

Column: srep25582-s6.xls-FDC1-genes_census
Caption: Supplementary Dataset 4
Genes (11): KMT2C, ZNF521, PATZ1, SPECC1, AKT1, ZMYM2, MDM2, FGFR3, PIM1, NOTCH2, CDKN2A

Column: srep25582-s6.xls-FDC2-genes_census
Caption: Supplementary Dataset 4
Genes (15): AKT2, MDM2, CDKN2A, NOTCH2, FUS, PATZ1, FGFR3, KMT2C, SPECC1, MYCL, CARD11, PIM1, ZNF521, ZMYM2, AKT1

Column: srep25582-s6.xls-FDC3-genes_census
Caption: Supplementary Dataset 4
Genes (20): MDM2, MYH9, CDKN2A, FGFR3, SLC34A2, FUS, PIM1, KMT2C, PATZ1, ZMYM2, CARD11, NOTCH1, ZNF521, AKT1, NOTCH2, AKT2, CCNB1IP1, MYCL, SPECC1, SS18L1

Column: srep25582-s6.xls-FDC4-genes_census
Caption: Supplementary Dataset 4
Genes (24): CCNB1IP1, HOXD11, PATZ1, TAF15, CDKN2A, PIM1, FGFR3, CARD11, ZMYM2, NOTCH2, SPECC1, ZNF521, SLC34A2, RHOH, MYH9, AKT1, KMT2C, MDM2, MYCL, RECQL4, NOTCH1, FUS, AKT2, SS18L1

Column: srep25582-s6.xls-FDC5-genes_census
Caption: Supplementary Dataset 4
Genes (27): NOTCH1, GPHN, FGFR3, ZNF521, SLC34A2, RECQL4, MDM2, U2AF1, UBR5, SPECC1, AKT2, TAF15, CCNB1IP1, MYCL, SS18L1, MYH9, HOXD11, KMT2C, RHOH, NOTCH2, PIM1, ZMYM2, CARD11, FUS, CDKN2A, PATZ1, AKT1

Column: srep25582-s3.xls-FDC3-genes_census
Caption: Supplementary Dataset 1
Genes (17): MLLT1, AKT2, KTN1, MN1, MDM2, ZMYM2, AKT1, A1BG, PMS2, EGFR, EP300, NF1, NF2, ERCC5, MAF, MEN1, FAS

Column: srep25582-s3.xls-FDC4-genes_census
Caption: Supplementary Dataset 1
Genes (36): OLIG2, ERCC5, RECQL4, HSP90AB1, FAS, ZMYM2, EGFR, CYLD, FANCG, NCOA4, TFRC, KMT2C, BRIP1, EP300, FSTL3, IRF4, MDM2, MN1, HRAS, MAP2K4, AKT1, CCND2, NF1, TET1, AKT2, KTN1, PMS2, JAK2, SET, A1BG, PRRX1, MLLT1, CAMTA1, NF2, TENT5C, MAF

Column: srep25582-s3.xls-FDC5-genes_census
Caption: Supplementary Dataset 1
Genes (37): MLLT1, CCND2, KMT2C, FGFR3, FSTL3, HSP90AB1, KTN1, SET, EGFR, MAF, ERCC5, TFRC, JAK2, TET1, MEN1, MAP2K4, PDGFB, TENT5C, AKT2, FAS, A1BG, IRF4, NF2, EP300, MDM2, CYLD, RECQL4, NCOA4, CAMTA1, PMS2, BRIP1, FANCG, PRRX1, NF1, AKT1, MN1, ZMYM2
